Paper: PMC7064629
Source: Rummagene, which extracts columns of genes from supplementary tables. Genes are given as human symbols even where the study used another organism, and not in the table's order.

Column: fgene-11-00149.nxml--Target
Caption: **Table 2**  Experimentally confirmed target genes of the three miRNAs contributing to the risk of schizophreniaCACNA1CCACNB2CDKN1AETS1MED13PDCD4QKISOX6CXCR4DPYDPTEN
Genes (11): DPYD QKI CDKN1A SOX6 PTEN CACNB2 CXCR4 CACNA1C ETS1 MED13 PDCD4
